Paper: PMC8495029
Gene lists read by software from the paper's tables and supplementary files (Rummagene). Names were converted to human gene symbols, whatever the organism studied; row order is not kept.

Column: Table_1.XLSX-Table_S1-Table_S1_Identification_of_DEGs_between_two_molecular_subtypes
Caption: total of 349 DEGs were identified, including 99 upregulated genes and 250 downregulated genes (**Supplementary Table 1**)  Click here for additional data file
Genes (226): SLC6A18, APOC1, SLC34A2, MGAM, SST, STEAP3, LAG3, PYCARD, IL20RB, MAPT, SLC5A10, IGLL5, JCHAIN, TGFBI, ALOX5, PTHLH, REN, CCL21, CD79A, MXRA8, MAP7, SAA1, C1S, OGDHL, PIM2, GZMA, JAK3, ISLR, NCOR2, CCL5, CD3E, BASP1, WDR72, CCL18, RCAN2, KCNJ15, PPP1R14D, GLYATL1, SERPINF1, CFH, CD44, TNFSF13B, CARD11, C2, ACADL, TSPAN7, C1QA, CLMB, CALHM6, TMEM174, AQP1, SLC5A12, LIN7A, TMEM72, C1R, C1QL1, HP, NPR3, NKG7, COL1A1, SLC7A5, SLC6A3, VSIG4, TIMP1, CYP1B1, TMEM38B, CXCL9, BATF, GZMK, DDC, GBA3, SLC16A9, LRP2, RBP7, CLTRN, SLC47A1, CD3D, MYEOV, EMX2, PI3, MT1X, SLC5A1, PSAT1, G0S2, PKHD1, IGFBP1, CTHRC1, HSD11B2, SLC22A6, C1QB, PPP1R1A, CAVIN2, CXCR3, C5orf46, APOL1, NTN4, BCL2A1, C1orf210, TFPI2, PDK4, HCST, FABP4, ACE2, CA4, PDGFD, MMP7, PAEP, LOC102724971, RGS5, PLTP, CXCL13, MT2A, CEBPB, IL2RG, ADCY5, ENPP2, CP, SLC10A2, CDCP1, CD8A, EMCN, MFAP4, CCL19, FMOD, SLC38A5, EFNA5, SCGN, SPOCK1, SPON1, NAT8, PDCD1, SLC6A13, IL1R2, SLC6A19, NPTX2, KDR, PRIMA1, TSKU, C3, ALDOB, DERL3, CDH16, ADAMDEC1, AQP9, UBE2C, FGB, HAO2, LOX, LY96, ACAA2, TMEM45A, GATM, IMPA2, CD2, KDELR3, CD52, MMP9, IL6, BBOX1, FGG, RARRES1, FDCSP, LAMB3, ALDH6A1, SMIM24, BTNL9, SULT1C4, SLC22A12, BHMT, CYP4A11, SAA2-SAA4, CXCL1, LIF, CD27, C1QC, TMEM171, CYS1, APOLD1, MYL3, CLEC18B, SLC17A3, ACAT1, SPINK13, SERPINE1, FRMD3, THBS2, FGA, SLC3A1, RAC2, APOE, SAA2, SLPI, CUBN, ALPL, MZB1, LUM, UCHL1, MIOX, PRAME, SLAMF7, SLC27A2, MOCOS, LBP, S100A1, SFRP2, SLC5A8, PCK1, F2, GPR15LG, MDK, KL, SLC22A11, SRPX2, ALDH1L1, GFPT2, KRT19, LTB, AGTR1, EDNRB, SLAMF8, HMGCS2, ARL4C, SLC16A12, NEFL, GBP5, SLC17A4
